Paper: PMC11233973
Source: Rummagene, which extracts columns of genes from supplementary tables. Genes are given as human symbols even where the study used another organism, and not in the table's order.

Column: mmc3.xlsx-MNase_ChIP_seq_merge_RNA_seq-gene_id; mmc3.xlsx-MNase_ChIP_seq_merge_RNA_seq-gene_name
Genes (226): BCAR3, MUC20, COL9A3, PTPRN, LHFPL2, CACNA1A, GJB4, PTPRH, SAMD4A, ABI3BP, VPS37D, NAA80, EPPK1, INHBA, SMOC2, NXNL2, CCDC86, CCDC187, ERLN, MTERF1, SMIM5, CLDN3, RALGDS, TOGARAM2, TRIML2, TNNT3, KYNU, PPFIA4, BTBD19, MAP3K8, TNC, PDE4D, TNNI2, VMP1, ATF3, IL1A, BIRC3, MAB21L4, ENO1, ETV5, LOXL2, SLC1A6, PAG1, ATP8B3, ATP6V0A4, PHYKPL, EGFR, PDLIM2, CLIC3, PROSER2, COL15A1, PSG6, KDM3A, SPAG4, EFNB2, PHLDB2, JPH2, WSCD1, PSG5, ADGRE2, SYNPO, ETS1, PNCK, TIPARP, SYT8, ATP6V1C2, RASSF4, KIAA1755, SLC16A3, WDR47, SYTL3, ERO1A, PDZD2, SLC2A3, ZNF469, PLXNB3, FGD3, NTSR1, KRT17, FOXI3, SCARB1, CATSPER1, CEBPA, TNIP1, PLLP, UNC13D, ADGRF1, CPT1A, ABHD12B, ITM2C, ETS2, BCL3, NEK6, GCH1, GPRC5A, PADI1, PTPRZ1, DLG4, ADARB2, BOC, KCP, DYSF, OSMR, ADRA1B, ARMH1, CDH5, POU2F3, PNPLA7, OAS2, CYP1A1, ABCC3, SHANK2, HSH2D, SEMA4B, ADAM23, DKK3, SORBS2, PHLDA2, LAMA3, INPP5D, FOSL2, KDM6B, CASTOR2, VGF, C1orf116, MN1, BAIAP3, LAMC2, HSPH1, DEPP1, MYO15B, PER1, SNX33, SNTB1, SOST, TGM2, SPOCK1, EFHC1, ST8SIA6, BIRC7, NGEF, KRT16, ARHGAP45, ALDH3A1, CDH18, RASSF5, SPEG, TIGAR, ROR2, MUC1, NKPD1, CASZ1, MMP24OS, CLDN16, ANKRD9, TTC21A, DUSP2, FOXL1, AMOTL2, COL27A1, ATP8A2, SIM1, GRID1, LRP1, EXOSC4, SIRPB2, VANGL2, MYO15A, CACNG6, MUC12, SLC28A1, PLXND1, GDF15, LCK, SOCS3, FLNA, FGFR2, ADAMTSL4, ANGPTL4, S1PR4, KDM4B, VWF, MED12L, RASGRF1, IL1RAP, LFNG, CD55, ITGA5, CPAMD8, CASQ2, GJB6, CTPS1, ABO, NDRG1, SCHIP1, PSAPL1, PRTG, TNXB, RHOU, PPP1R3C, PSG1, MAPK8IP3, AHNAK2, PXDN, EMP1, PLB1, EFEMP2, LGALS9B, PIM1, P3H2, KLHL30, UACA, GPI, FLNB, ADAMTS5, HAP1, CCNE1, CYCS, MFSD2A, METRNL, VSIR, EHD2, SH3BP2, TPBG, IGFBP3, MGAT3
